Paper: PMC7021815
Source: Rummagene, which extracts columns of genes from supplementary tables. Genes are given as human symbols even where the study used another organism, and not in the table's order.

Column: 41467_2020_14566_MOESM4_ESM.xlsx-Active_Promoter_bidir_TSSs-GLYCTK
Caption: Supplementary Data 1
Genes (1172): AAMDC, AANAT, AASDHPPT, ABCD1, ABCE1, ABHD13, ABHD14A, ABHD18, ABHD5, ABITRAM, ACAD10, ACADSB, ACBD4, ACO2, ACOT13, ACP1, ACTN3, ACYP2, ADAM15, ADAM9, ADK, ADPRM, AFDN, AFF1, AFG2A, AFG2B, AFMID, AGPAT5, AHSA1, AIMP1, AIMP2, AKIP1, ALDH16A1, ALG11, AMD1, AMDHD1, ANAPC11, ANAPC16, ANKIB1, ANKRD34A, ANKRD49, ANKS1A, ANKZF1, ANLN, ANXA4, AP3S1, AP5M1, APAF1, APEX2, APLF, ARFIP1, ARHGAP5, ARHGEF40, ARHGEF5, ARID2, ARIH1, ARIH2, ARL5B, ARL6IP6, ARMC10, ARMC6, ARMH1, ARPC4, ARSG, ARSK, ARV1, ASB7, ASPHD1, ATF5, ATG13, ATG4A, ATG4B, ATM, ATP5F1C, ATP5PB, ATP6V1A, ATRAID, ATXN7, AVL9, B3GALT6, BAALC, BAG4, BAIAP2, BANF1, BASP1, BBOF1, BBS4, BCCIP, BCKDHA, BCS1L, BEND6, BGN, BHLHE40, BICRAL, BIVM, BKGD, BLM, BLOC1S3, BLZF1, BOK, BORA, BORCS5, BRCC3, BRIX1, BROX, BSN, BTBD6, BTD, BTG2, BUD23, BUD31, BYSL, BZW2, C12orf60, C14orf119, C15orf61, C19orf44, C1orf122, C1orf50, C2orf15, C4orf33, C5orf22, C6orf120, C8G, C8orf44-SGK3, C9orf43, C9orf85, CALM3, CAMKMT, CAMTA1, CAPZA1, CARF, CATSPERD, CBX3, CBY1, CC2D1A, CCDC102B, CCDC137, CCDC157, CCDC159, CCDC18, CCDC28A, CCDC40, CCDC50, CCDC77, CCNK, CCNT2, CCP110, CCS, CCT5, CCT6A, CDC123, CDC25B, CDC37L1, CDC40, CDC45, CDCA2, CDCA8, CDK2, CEBPB, CENPN, CENPO, CENPP, CENPQ, CEP126, CEP15, CEP250, CEP44, CEP57, CEP57L1, CEP63, CEP95, CEPT1, CES2, CFAP52, CFAP57, CFAP61, CFAP68, CFAP97D1, CHCHD7, CHD3, CHMP4B, CHMP5, CHP1, CHTF18, CIAO1, CIBAR1, CIRBP, CISD1, CISD2, CKS1B, CLCN6, CNIH3, CNOT2, CNOT9, CNPY4, CNST, CNTNAP1, CNTROB, COA8, COL4A2, COMMD1, COMT, COPS7B, COQ4, COQ6, COQ9, COX10, COX4I1, CPEB2, CPNE3, CPS1, CPSF2, CPSF3, CPSF4, CPTP, CRB1, CREB3, CRELD2, CRIPT, CRLS1, CROT, CSTF1, CTDSPL, CTNS, CTU2, CUL4A, CUTC, CWC27, CYB5D2, DAP3, DARS2, DBF4, DBI, DCAF11, DCAF13, DCAF15, DCAF17, DCAF6, DCPH1, DCTN5, DDIAS, DDX11, DDX19B, DDX27, DDX42, DDX49, DFFB, DGKE, DHRS4, DHX38, DKK1, DKKL1, DMAC2L, DNAAF1, DNAAF19, DNAAF5, DNAAF8, DNAI1, DNAJB11, DNAJB4, DNAJB5, DNAJB9, DNAJC24, DNAJC3, DNM1, DNTTIP1, DOP1A, DOP1B, DPCD, DPYSL2, DR1, DRAP1, DRC3, DSTN, DTL, DTWD1, DTX3L, DUS2, DUS4L, DZIP3, E2F4, EAF1, EAF2, EEF1AKMT3, EEF1AKMT4, EEF1B2, EEFSEC, EFCAB5, EFCAB7, EHD3, EIF1B, EIF2A, EIF2S1, EIF3K, EIF3L, EIF4E2, EIF5B, ELMOD3, ELP2, ELP4, ELP5, EMC10, EME1, ENO4, ENOPH1, ENY2, EOLA1, ERBB2, ERC1, ERCC6L2, ERLEC1, ERMAP, ERMARD, ERP29, ESCO2, ETFDH, ETFRF1, EVC, EWSR1, EXOC3, EXOSC7, EXOSC8, EXTL3, FAAP24, FADS2, FAHD1, FAM111A, FAM120A, FAM149B1, FAM162A, FAM216A, FAM229B, FAM47E, FANCM, FARS2, FASTKD2, FBH1, FBXL15, FBXL19, FBXL8, FBXO24, FBXO36, FBXO44, FBXO45, FCF1, FEN1, FGFR1OP2, FIG4, FIRRM, FKBP10, FKRP, FLVCR1, FMR1, FNDC8, FOXA3, FOXC2, FOXF1, FPGT-TNNI3K, FRG1, FRMD6, FRY, FTO, FYTTD1, GABPA, GALK2, GANC, GATA6, GCA, GEN1, GGPS1, GID4, GID8, GLIPR1L2, GLRX5, GMPR2, GNL3, GNPAT, GNPTG, GOLT1B, GPALPP1, GPATCH11, GPR137, GPR137C, GPS1, GPSM1, GRK4, GSKIP, GSN, GSTCD, GSTZ1, GTF2E1, GTF2H1, GTF2H3, GTF2H5, GTF3C4, GTPBP3, GVQW3, H2AC11, H2AC20, H2AC6, H2AC8, H2BC15, H2BC17, H2BC26, H2BC9, H3C3, HADHB, HARS2, HAUS1, HAUS2, HCFC2, HCST, HDAC11, HEMK1, HEXD, HGS, HHIPL1, HIF1A, HIGD2A, HIPK1, HLX, HMBOX1, HMG20A, HMGXB3, HMMR, HMOX2, HNRNPA1, HNRNPH3, HOOK3, HOXC11, HOXC9, HS2ST1, HSCB, HSD11B1L, HSF1, HSPA14, HSPA1A, HSPB9, HSPE1, HTRA2, HTT, ID2, IFI27L1, IFT122, IGHMBP2, IMP4, ING5, INTS6L, INVS, IQCH, IRAK4, ISCA2, ISCU, ITPKC, ITPR1, ITSN1, IZUMO4, JKAMP, JRKL, KATNAL2, KATNIP, KCNAB2, KCNJ2, KCNK15, KCTD16, KCTD2, KCTD20, KDM1B, KDM4D, KIAA0586, KIAA1328, KIAA1958, KIF15, KIF1C, KIF4A, KIFC2, KLC4, KLF3, KLHL17, KLHL18, KLHL7, KMT2E, KNTC1, KTN1, LACC1, LAMTOR2, LARP7, LCMT1, LDAF1, LENG8, LGALS8, LIAS, LIMS1, LIN52, LMCD1, LMNA, LNP1, LOXL1, LPP, LRR1, LRRC27, LRRC28, LRRC42, LRRC49, LRRC8A, LRRC8C, LRTOMT, LSM3, LY6E, LYPLAL1, LYRM1, LYSET, MAIP1, MALT1, MANEA, MAP1LC3B, MAP7D1, MAPDA, MAPKAPK3, MAPKAPK5, MAPT, MASTL, MAT2A, MAU2, MBD5, MBNL1, MCM2, MCM4, MCM8, MDH1, MDH2, MEST, METTL15, METTL23, METTL25, METTL25B, MFAP3, MGME1, MICB, MIEF2, MIER1, MIS12, MKLN1, MLH1, MMACHC, MOCS3, MORN2, MORN5, MOSPD2, MPHOSPH10, MPST, MRM3, MRPL18, MRPL30, MRPL32, MRPL37, MRPL40, MRPL41, MRPL54, MRPL57, MRPS11, MRPS12, MRPS18B, MRPS18C, MRPS2, MRPS30, MRRF, MRTO4, MSH3, MTBP, MTNAP1, MTREX, MTRFR, MTRR, MTX1, MVK, MYC, MYD88, MYH7B, MYO9B, MZT2B, NAA15, NAA16, NAA60, NACC1, NAGS, NCAPD2, NCAPG, NCAPH2, NCBP1, NCDN, NCSTN, NDC80, NDE1, NDFIP2, NDOR1, NDUFA1, NDUFA3, NDUFA9, NDUFAF2, NDUFAF5, NDUFAF6, NDUFAF7, NDUFAF8, NDUFB3, NDUFB5, NDUFB9, NDUFS6, NDUFV1, NECTIN3, NEK11, NELFB, NFKBIB, NFYA, NFYC, NGRN, NHLRC2, NHLRC3, NIF3L1, NIP7, NIPBL, NISCH, NIT1, NKIRAS2, NLN, NLRP14, NMT1, NNT, NOC4L, NOP9, NOXA1, NR2C2, NR2F2, NSA2, NSDHL, NSMCE2, NSRP1, NUCB1, NUDT1, NUDT2, NUF2, NUP50, NUSAP1, NUTM1, OAZ3, ODR4, OFD1, OGFOD1, OPTN, ORC3, ORC6, ORMDL2, OSMR, OSR2, OSTF1, OTUD6B, OXNAD1, OXSM, PAAF1, PABIR3, PABPC5, PACRG, PACS2, PAICS, PAK1IP1, PAN3, PARP2, PARP3, PARPBP, PCBP1, PCED1B, PCK2, PCNT, PDCD4, PDHX, PDP1, PEG10, PEX13, PEX3, PFAS, PFKFB2, PGAP2, PGBD4, PGM5, PHF7, PHKB, PHOSPHO2-KLHL23, PHTF2, PIBF1, PIERCE2, PIGB, PIGG, PIGL, PIGW, PIGX, PITHD1, PJVK, PKIB, PKN2, PKP4, PLCG1, PLD3, PLEKHA3, PLEKHA8, PLS3, PML, PMM2, PMPCA, PMS1, PNKD, PNO1, PNPO, POFUT1, POLH, POLK, POLR1C, POLR1D, POLR1G, POLR2B, POLR2F, POLR2H, POLR3F, POLR3G, POP1, PPHLN1, PPIP5K2, PPM1N, PPME1, PPP1R7, PPT2, PPWD1, PQBP1, PRICKLE4, PRIMPOL, PRKCSH, PRORP, PRPF38A, PRPF4, PRPF6, PRR11, PRR3, PRUNE1, PSCA, PSMD13, PSMD9, PTCD2, PTCD3, PTDSS1, PTEN, PTK2B, PTPA, PTPN11, PUSL1, PXMP2, QKI, QPCTL, QRSL1, QTRT2, R3HDM1, RAB11B, RAB22A, RAB5A, RABL6, RAD17, RAD51, RAD51AP1, RAD51C, RAD9B, RALY, RASAL2, RASGRF2, RASSF4, RASSF8, RB1, RBBP4, RBFA, RBM10, RBM15, RBM48, RBM7, RBMS3, RBPMS, RCAN3, RDH10, REEP3, REEP6, REL, RELCH, RELL2, RER1, RETREG2, REXO5, RFXANK, RGL1, RGP1, RHBDD1, RHOBTB3, RHOQ, RIC8A, RIOK1, RITA1, RMI1, RMND5A, RNASEH2B, RNF11, RNF115, RNF139, RNF214, RNF217, RNF32, RNFT2, RNMT, RNPC3, RO60, ROMO1, RPA1, RPAIN, RPAP2, RPL15, RPL34, RPL35A, RPL36A, RPN2, RPP38, RPRD1B, RPS18, RPS28, RPS6KB1, RRAGA, RRP1B, RRS1, RSBN1L, RSPRY1, RTCA, RUNDC1, RUVBL2, RWDD2A, S100PBP, SAFB, SAMD15, SAP30BP, SAP30L, SAXO2, SCAF1, SCAMP1, SCNM1, SCOC, SCRN3, SCYL2, SDCCAG8, SDHA, SDHAF2, SEC24B, SEC61B, SELENOI, SERPINI1, SERTAD4, SETD1B, SETD5, SETDB2, SF3B3, SFXN2, SFXN3, SGSM2, SH3BGRL, SH3RF3, SHLD2, SHOC2, SIPA1L3, SIRAL1, SKP2, SLC12A2, SLC12A9, SLC22A5, SLC24A1, SLC25A25, SLC25A27, SLC25A5, SLC26A11, SLC30A7, SLC31A1, SLC35A4, SLC35A5, SLC38A6, SLC39A7, SLC39A9, SLC3A2, SLC49A4, SLC4A1AP, SLC4A8, SLC52A2, SLC66A1, SLC67A1, SLC9A5, SLC9D1, SLF1, SLIRP, SLX4IP, SLX9, SMARCA5, SMC2, SMC4, SMC5, SMCR8, SMG7, SMIM10L1, SMIM19, SMPD2, SNAP25, SNAP29, SNRNP25, SNRPD3, SNX1, SNX25, SOCS2, SOCS4, SON, SOWAHC, SOX12, SOX8, SOX9, SPACA9, SPAG16, SPATA17, SPATA33, SPCS1, SPCS2, SPHK2, SPPL2B, SPRTN, SPRY3, SPTBN4, SRCAP, SRD5A1, SRP54, SRR, SRRD, SRRM2, SRSF11, SS18L2, SSBP1, SSNA1, SSR4, ST3GAL6, ST7, STAM, STEAP2, STK4, STKLD1, STRADB, STS, STX17, STXBP5, SUFU, SUGCT, SUPT6H, SWI5, SWT1, SYT11, SZT2, TACC3, TADA2A, TADA2B, TAF8, TAPBPL, TAS1R1, TATDN3, TBC1D17, TBC1D22B, TBC1D30, TBP, TBXAS1, TCEANC2, TCF19, TCTA, TDP1, TECPR2, TECR, TEN1, TERF2IP, TF, TGIF2, TGS1, THAP2, THAP6, THAP9, THBS4, THNSL1, TIGD5, TIMM10B, TIMM21, TIMM23B, TIPARP, TKFC, TM9SF2, TMA7, TMEM126B, TMEM147, TMEM175, TMEM182, TMEM198, TMEM200A, TMEM208, TMEM254, TMEM38A, TMEM43, TMEM50A, TMEM63B, TMEM69, TMEM80, TMEM8B, TMEM91, TMPO, TMTC3, TMUB2, TMX2, TNFAIP1, TNKS2, TOE1, TOGARAM1, TOX4, TP53I13, TPCN1, TRAPPC11, TRAPPC12, TRAPPC13, TRHDE, TRIM32, TRIM39, TRIM46, TRIP13, TRMT13, TRMT44, TSEN34, TSEN54, TSHZ1, TSNAXIP1, TSPAN10, TTC19, TTC21A, TTC3, TTC31, TTC39C, TTC7A, TTC9C, TTLL5, TUBG1, TUBGCP4, TUG1, TWNK, TXNDC17, TYMS, TYW1, TYW3, UBAP2L, UBE2B, UBE2D4, UBE2E1, UBE2E2, UBE2L5, UBE3B, UBFD1, UBN1, UBR7, UBTD1, UCHL1, UCHL3, UNC50, UNC79, UQCC5, UQCR10, UQCRH, UQCRQ, URB2, UROD, USB1, USP20, USP27X, USP30, USP35, USP5, USPL1, UTP15, UTP18, UTP4, VEZT, VIM, VLDLR, VMAC, VMP1, VPS13A, VPS16, VPS26B, VPS37A, VPS50, VTA1, VTI1A, WAC, WDR11, WDR20, WDR25, WDR3, WDR37, WDR48, WDR54, WDR81, WRN, WTAP, WWC2, XPNPEP3, XRCC4, XRCC6, YBEY, YTHDF3, YWHAH, ZBTB1, ZBTB49, ZC2HC1C, ZC3H12A, ZC3H7B, ZCCHC17, ZCCHC9, ZCWPW2, ZDHHC16, ZEB1, ZFHX4, ZFPL1, ZFX, ZFYVE19, ZFYVE21, ZMIZ1, ZNF10, ZNF146, ZNF174, ZNF189, ZNF197, ZNF213, ZNF236, ZNF277, ZNF30, ZNF302, ZNF345, ZNF382, ZNF398, ZNF408, ZNF449, ZNF460, ZNF473, ZNF511, ZNF524, ZNF526, ZNF528, ZNF540, ZNF567, ZNF568, ZNF570, ZNF576, ZNF646, ZNF654, ZNF664-RFLNA, ZNF740, ZNF75A, ZNF791, ZNF830, ZNF860, ZNHIT1, ZNRD2, ZSWIM3, ZSWIM9, ZWILCH, ZYX
